Paper: PMC7326039 (part 1 of 3)
Gene lists read by software from the paper's tables and supplementary files (Rummagene). Names were converted to human gene symbols, whatever the organism studied; row order is not kept.

Column: Table_4.XLSX-Transfer_table_okholm-Gene
Caption: 15,223 instances in the data of Okholm et al. (21) (all instances listed in **Supplementary Table 4**)  Click here for additional data file
Genes (2254): SCN11A, NEMF, TXNRD3, REL, ZNF79, ASPH, TMLHE, RNF10, STT3B, ZNF644, REV1, SETD2, TAF2, ERGIC1, PHF20, LCLAT1, PTPRK, GLRX3, ATXN3, TACC1, FAM20B, CDK13, MMD, PRDM5, ZNF432, PRRC2B, LARGE1, TBCK, SNX14, ARL8B, EFCAB13, BCL11B, AFF1, ISOC1, SANBR, USP6NL, PLEKHM2, GRB10, SNX5, UBP1, PCSK6, LDB2, NUDT9, PTPN12, DAPK1, SNRNP48, TFRC, RAD54L2, MYO9A, UBE2G1, SMYD3, ACP6, ZFAND4, IRAK3, SPICE1, TBC1D30, SETD3, ORC5, EZH1, PPP2R1B, WDR89, ZNF398, ATXN2, ATL3, TMEM138, GTF2H2C, ACVR2A, RUFY2, HACE1, EHMT1, TFEC, MTHFD2L, SEC61A1, TPCN1, IFNGR2, BDP1, TET2, ITPKC, PHLDB2, CCDC60, NEK9, SEC62, HTT, CPSF6, CARF, ARCN1, PRKCA, KDM1A, PRKAR1B, UBASH3B, APPL1, PDIA4, ELP2, BOD1L1, CWF19L2, RPL14, BMP2K, ITFG2, NLGN4Y, PBX1, CRKL, DDX6, FBXW4, USP22, AFF2, ACER3, TUT4, CFAP44, NEK1, POLR2A, FGD4, DTNBP1, CEP350, DLAT, SPAG16, PPP6R2, NUSAP1, EMC2, CCDC18, PTPRQ, WDR26, RHOT1, DNAJC6, CNTLN, RSU1, ARHGAP10, ZMYND11, ZC3H12C, CLIP4, PTPRB, DDX17, PMPCB, ZSWIM6, UBE2J2, TPP2, WDFY1, TASOR, TRIM37, PIAS2, PCM1, XPO6, GOLGB1, ZNF148, MTA3, SCUBE2, ITGA7, INTS8, GMNN, NEDD9, PTPN13, MRTFB, MASTL, MFN2, MCU, RPRD1B, CYP2J2, DERL1, MBNL1, KHDC4, MAPDA, TBC1D4, CLPX, RPS6KA5, PITPNB, NR3C1, ZDBF2, RAB3GAP2, RMDN2, PHC3, ITCH, TNS3, GARNL3, SEC31A, APOL1, TRIM25, LARP1B, IL1RAPL2, FCHSD2, SNRK, MYO3A, WDR33, KIAA0319L, CREBL2, ETS1, MPP1, STAG2, RTN4IP1, LONP2, CMTM3, METTL8, SDF4, CAMSAP1, VDAC3, SLC41A2, ABHD2, CNOT6, CDC42BPA, SRPK2, CHD9, VPS35, ZFYVE16, RFX7, CDK8, GSPT1, DCAF6, YTHDF1, VPS13C, CABYR, ZHX3, BRIP1, OXR1, TXNDC11, SNX1, GALNT7, ZNF423, SCCPDH, APAF1, SP100, PEX13, ETV6, CCZ1B, GGPS1, ZCCHC8, FAF1, AXL, NLK, C1orf50, YY1AP1, ARIH1, OSBPL3, REV3L, ROR1, TOR1B, SLC19A2, TXNRD1, ABLIM1, PTN, MRPL47, UBC, UBE2Q2, MAP3K5, NDUFS4, CEP290, CSRNP2, PLCE1, SPRED2, POF1B, FBXL4, DHTKD1, SRBD1, PRRC2C, SOS1, DHX29, PSME3, CDIN1, AURKA, SENP6, SMC3, PDPK1, KANSL2, ZNF98, HABP4, HAGH, GSAP, GABPB2, HAUS2, TRMU, ECT2, CSPP1, NPLOC4, CHAF1B, SNX31, SAMD3, GANAB, AKAP12, TSN, NIPBL, ITSN2, FAN1, GLT8D1, NR1D2, ZNF66, USP13, EED, TPM3, ZNF362, ACER2, YTHDF3, ZBTB46, ATR, CLN3, FBXO11, STK39, PLXDC2, IDE, UHRF2, MED4, GPATCH2L, ELOVL5, CENPI, MIB1, SLC4A4, GAN, RSL1D1, RASA2, NLGN4X, NUCB1, FAM193A, BRAP, SUSD1, CDK17, MKLN1, NT5C2, DOP1B, PROSER2, CTNNA1, TNK2, ARHGAP12, DYRK1A, ZCCHC17, SORBS1, RALGAPA2, RAB21, AMOTL1, BTBD7, PRIMPOL, JMJD1C, GCAT, SCAMP1, EPS8, GUCY1A2, PI4KB, ARPC2, WWC3, CWC27, GARRE1, BPTF, MAN2A1, PSME3IP1, CCDC102B, OXNAD1, LRP6, USP7, FANCL, PIGN, RNGTT, DCLK2, ZFAT, PEX6, TMEM59, ZNF91, TADA2A, CRBN, DOCK1, CDR2, SETX, LIMS3, RSF1, VRK2, EMILIN2, SPG21, ARHGEF10L, ADAM22, NUP205, MGA, RIPK1, SUN1, LRP11, PSMA4, YME1L1, CDCP1, THADA, NEK7, APLP2, GPATCH1, SLC22A23, TANC2, TANGO6, AFF4, DHPS, EDARADD, ZNF215, DCBLD2, TRPC1, QSER1, USP14, MALT1, ASXL1, UBQLN1, SON, ZBTB1, DDX3Y, DNTTIP2, ACTR8, VAPA, PLEKHM1, ATAD1, CCNY, CCDC125, DHX16, TJP1, REXO4, MRPL3, ABCC4, ATRX, ACAP2, CCDC146, SLX4IP, AP4E1, SFI1, CGAS, MIPOL1, MTO1, KATNAL2, AFG3L2, CDC14A, BBX, IKBKB, TCEA1, FTO, TMEM209, GSDMC, AKR1A1, FAT1, SEL1L3, SLK, AEBP2, RAB18, MITD1, LPAR3, POLQ, TBC1D32, FUT9, GNAQ, SAMD4A, TBL1XR1, PDCD11, CEP192, RNPS1, PPP1R21, SYNCRIP, RAB4A, TMEM87A, ZMYM2, CASK, VGLL4, DYNC1LI2, KRABD5, APBB1IP, UIMC1, SLC25A24, PNRC1, RESF1, SPATS2, ARID1B, REPS2, NFX1, ZGRF1, ANP32E, PIAS1, GRIP1, BACH1, MFSD2A, SENP5, MAP3K2, TRPM7, ZNF470, LPIN2, ZNFX1, GTF2I, ATP13A3, SH3PXD2A, GPCPD1, MAPKAP1, VPS35L, SLAIN2, DNAJB12, HBS1L, MYO9B, RSRC2, POLE2, KPNA5, ZCRB1, DRC8, HIPK2, ZNF90, LCAT, MEIS3, MYH11, PATL1, PLEKHM3, PLIN4, PALS1, ATP2C1, ASAP1, MAPK10, KRIT1, NADK2, PDCD4, KIAA1958, NAP1L4, THAP4, ILKAP, PDXDC1, MTCL1, PHACTR4, ENC1, EEA1, PTPN22, FAM135A, CUX1, ZBTB35, SKA3, TDRD3, CDK19, CDC14B, ATP6V1H, DPY19L1, PGAP3, MYOF, EEFSEC, HUWE1, PPP1R12A, ZCCHC2, SH3GLB1, SFMBT2, PTTG1IP, MRPL22, PSMB1, PPIP5K2, FOXO3, CYP24A1, VPS36, CCDC134, BUD23, ZNF486, C1orf21, VCAN, TBC1D12, RBM23, TEAD1, RALGAPA1, TC2N, SMC5, PHF14, INTS2, DTNB, EXOC6, PRUNE2, FHAD1, FOXP1, FOXN2, TPST1, ACBD6, ZEB1, TNFRSF21, TBCEL, ATP11B, NOL12, USO1, CEP89, NCAPG, NASP, NSD2, CAPZA1, STAMBPL1, UGGT2, PARD3, MRPS35, KMT2E, TRPS1, TRHDE, SLC30A7, SNX6, ACOXL, SVIL, MRPS28, CPLANE1, ZNF430, BICD1, DENND1A, DGKH, SNTB2, STXBP4, SCNM1, ABCA6, EIF3H, LARP4, USP25, PATJ, PRMT5, DCTD, ME2, RTN4, CARD8, OPHN1, TMEM154, DNAJC2, PRKD3, SEZ6L2, CEP20, GMPS, MUC16, CEP70, ATP7A, SQLE, CCDC14, ORC4, C1GALT1, MBD2, DGKE, ABR, FNDC3A, PHF3, ANKRD13C, KIF3B, ZNF561, HAT1, MAGI2, CARNMT1, DHX36, C19orf47, CATSPERB, ABCC1, EXTL3, TBC1D1, DNAH14, SCMH1, TRAPPC6B, FGFR2, STXBP3, SOD2, RACGAP1, MAP4K3, ANKMY2, POLH, RAB6A, STIL, RC3H1, KANK1, SLC38A9, LCOR, ZNF426, MGAT5, PTPRR, GPHRB, GPHRA, RARS1, IGF1R, NAALADL2, EIF4B, CYRIB, RRM2B, RIT1, TMC7, NRIP1, RPAP2, NR1H4, SH3RF1, PPWD1, PPFIA1, SLC11A2, ARHGEF12, TEP1, HPS4, QTMAN, CYP2C19, MGST2, SLAIN1, SLC35F5, FBXW7, KCTD3, CDK14, LUZP2, CEP112, PIKFYVE, WDPCP, TUBGCP3, GTF2F2, MAGI1, ATP5PD, AZIN1, STK38, EHBP1, RAD23B, CAMSAP2, EFR3A, EP300, DCAF17, FANCC, ZNF562, CCDC90B, ANKRD26, TSLIG1, KLHDC1, UMAD1, PPP2R2B, MTMR3, NAPB, ETFA, DHX34, ZNF586, PUM1, FUNDC1, GTF3C3, OBI1, SCLT1, NFAT5, CSGALNACT2, FARS2, SSR1, CCNC, HOMER1, BTBD10, SCARF1, UBXN4, CCDC148, AMD1, TNPO3, AKAP11, ZC3HC1, STXBP5, KIF2C, TMTC3, RAPGEF5, USP3, LRCH3, FAM120B, DHX35, SLMAP, PDE8A, HSPA9, PAPSS1, ZFAND6, MYH9, GFPT1, EIF4G3, BANP, UBA2, ARHGAP32, TMPRSS2, ZMYM4, ADAMTS17, DDX60L, PRKCE, GRHL1, TMTC2, ZNF142, MTSS1, DYNC1H1, OGA, GABPB1, UTP20, IP6K2, RAD18, PRORP, CARMIL1, KHDRBS1, UST, INTS6L, RPS6KC1, UTRN, RPS6KB1, YWHAE, MAPK9, ALAS1, PNN, PDXK, UXS1, FOCAD, SDHA, CELSR1, ITPA, CEP57, DDI2, CALCOCO1, ZNF766, IQGAP1, TRIM24, TAMM41, TCF20, IL20RB, SAFB2, NUP153, EPB41, HIBADH, XPO1, KIF23, MTR, HOOK3, ZDHHC21, VTA1, FNBP4, COG3, TTC3, RNF213, CSTF3, DNMT3B, RNF168, PSMA7, IGF2BP3, ATF7IP, ORC3, WSB1, TXLNG, CCNT2, MED12L, PAK1, RALBP1, SPATA6, ZNF649, ZDHHC4, TMEM116, RILPL1, KTN1, TAX1BP1, PHF21A, RIMS2, PAK2, H2AZ2, SLTM, PRMT3, CNOT11, SUPT20H, PARP14, TTBK2, SMAD5, SPATA22, THRB, SPATS2L, CEP57L1, CTTN, GRHPR, CLK1, NEBL, AXIN1, PIK3R1, RAB11FIP1, HMGCR, YIPF6, NOL10, LPAR1, AKAP10, IGSF11, RPS6KA6, NSUN6, ATF1, B4GALT6, BBS9, FANCB, WDR7, ENGASE, ATP2B1, HIPK3, CNOT2, NCOA6, ATRNL1, GLB1, MID1, PIBF1, HNRNPC, COX5A, IFT88, DIS3, CACUL1, BAZ1B, TSG101, ARFGEF2, BRAF, ATXN1, DNAH5, USP10, TMOD3, MTCL2, PBX4, ESRP1, WDR20, CLASP1, PARP8, SIAE, PTPRM, MAP3K4, SLC44A3, SLC45A4, DMXL2, CHD7, TMCO4, BTAF1, GPR137B, DENND1B, MANBA, ZNF33B, RNF169, KREMEN1, LUC7L3, ROCK1, NCKAP1, ERBB2, ZNF257, PSPC1, ARHGEF28, VIRMA, STK33, AGO2, ZNF451, TOPBP1, PLEKHA7, SCAP, SUPT5H, PDHX, PAFAH1B2, NIPAL3, CCT3, RIMS1, RNF149, OPTN, PPARG, ARHGEF7, EPSTI1, MACC1, HM13, EPHB4, AKTIP, USP46, TULP4, TRIQK, RBBP4, RBM39, SLC44A4, PIK3R3, MED13, DRAM1, KDM8, CCNYL1, CHD2, USP31, HNRNPM, ZNF609, USPL1, GRB14, LMBR1, ELMOD3, AGTPBP1, NEK4, ZNF730, PARN, ZFY, UBR2, BIRC6, EVPL, ZNF236, MARK4, FKBP8, RAD17, N4BP2L2, TGFBR2, TOP6BL, VCL, C2orf42, NAA25, UBE2K, DNAAF11, SESTD1, HP1BP3, SLC8A1, FAM117B, CLMP, DENND4C, CCDC126, RELB, PDLIM5, AGO4, SPAST, LMBRD1, AP3S1, PPP4R1, GLS, KMT2C, TBC1D23, HLCS, ST7L, ZNF638, PLEKHH2, GPBP1L1, OXSR1, CREBBP, FHIP2A, VPS13A, TM7SF3, CBFA2T2, MAN1A2, DDHD2, MECOM, MTX2, BICRAL, SORT1, PPP2R3C, SRGAP2, ATP9B, CEP128, FBXO7, UBE3A, NUDC, SLC43A1, ZBTB10, ABL2, ATG7, USP30, SHANK2, RFC1, MED1, TRIM2, RAB11FIP4, HPRT1, URI1, NDUFS1, BARD1, DCAF5, SAFB, HMBOX1, EPS15, DEPDC5, RNF111, ITGAX, EIF3B, XRRA1, HACD1, LAPTM4B, SNTG1, MVP, SAV1, MCM3, ACTR6, TLK1, CTBP1, CCDC138, PRPF40A, ANKRD17, RBL1, RASEF, PRR14L, ZNF254, KLHL24, EIF4E3, SLC35D2, KIF20B, PEX1, TLE2, SLC16A10, RBM47, RAB3GAP1, MIGA1, CCDC7, KIF16B, PPA2, TBC1D31, SETD5, CDKL4, ARHGAP29, TRNT1, ZFHX3, UBAP2L, USP49, RBBP8, DCUN1D4, ADAMTS19, FAM114A2, NHLRC2, RSBN1L, MRS2, MYO6, PEBP1, CMPK1, NDUFA10, NUDT4, ABCA10, MARK3, ELF2, TANC1, PSME4, RBM6, VPS13B, NPAT, ITSN1, CCDC40, ADGRE2, ELK4, CHSY1, PLXNA2, ARAP2, NECTIN3, ZZEF1, SLF2, EPRS1, FRY, NPAS3, USP33, PTPN2, CHD1L, SIPA1L1, PCNX1, P4HB, SRSF4, ADD3, PRDM2, FCSK, FAM177A1, RGL3, NOP14, RBM33, ZBTB11, PHAX, FARP1, BLNK, CREM, ILRUN, TET3, ATF7IP2, SYPL1, PFKP, MAP7, NARF, RLF, FDFT1, DHRS3, RCL1, GLI3, SS18, PPFIBP1, C3, SATB2, STK3, PTGR1, GDA, CEP85, NR2F2, TCEA3, MPZL1, MAP2K4, ARHGEF19, ZNF573, DNAAF5, SGMS1, HEXB, ME1, NAA38, CHMP5, LMF1, NOM1, ZNF827, ZMPSTE24, APPBP2, CHD6, GDAP2, CDC42BPB, CALM1, NKAP, CAMTA1, HADHB, CEP295, TSEN2, MGLL, DNAJC1, ZNRF2, QTGAL, C1orf116, NSD3, AMFR, UQCRC2, TYW1B, SLC12A2, RHOBTB3, CBR4, ARF4, SEMA3C, NUP35, NSUN2, NPAS2, CARD6, IKZF2, VMP1, METTL3, POC1B, TTLL7, MVB12B, VPS37A, SHPRH, LIN54, GOLPH3, INO80, CDC42SE2, TMEM106B, CDYL2, ARHGAP26, CFAP300, DEK, SKIL, GPR107, OSBPL9, CORO1C, TFDP2, TUT7, DENND6A, GAPVD1, DOCK6, MYO10, SOX13, TCEANC, USP40, TRAPPC8, AARS1, POLR3C, PITPNA, SLC25A43, MAPK8, WDR59, PRELID2, SPAG9, FGD6, HMG20A, MLH3, PCNT, SMO, MPPED2, AP3B1, HNRNPLL, KMT5B, WDR37, B3GLCT, AGGF1, RCAN3, LYN, VTI1A, TMEM131, CSNK2A1, CCZ1, SOS2, MTMR1, SMARCC1, ZNF124, MAP3K1, MOCS1, PDK1, DYM, CDC123, SGPL1, UCK2, PRKACB, SCAF11, NR2C2, MBTPS2, PHF20L1, AHCTF1, ZNF394, DNAJC3, CXADR, LCORL, SNX27, RABGAP1, PPP2R5A, PARP4, TMEM161B, HSDL2, CCNB1, MLLT1, ACTR10, ZNF532, UPF2, RAB2A, PHIP, TNKS2, NCOA1, LMBR1L, EMSY, BRWD3, ZC3H7A, TTLL1, TP53BP2, NAPEPLD, CCAR1, KDM4B, TMCC1, FAIM, AGFG1, ANKRA2, CNST, ICA1, FASTKD1, TASOR2, PKN2, BMPR2, MIMS1, EVC2, TM9SF3, RAB3IP, MET, UTP18, SETDB2, SLC60A2, ACTR3, RBM26, MYO5B, BAZ1A, HERC4, DDX1, METTL15, NUP50, GOLPH3L, PEAK1, PDE3B, ABCG2, DOCK8, KIF27, PLA2G4A, NBEAL1, VWA8, NUFIP2, GPD1L, RAB23, USP34, SIRT5, WAC, SMG1, PDAP1, FOXO1, RUSC2, PPIL4, DYNC2LI1, TTC39C, FBXO9, IPO7, VAV3, DTWD1, GMIP, STAM2, KDM6A, NUP98, FARSA, CNIH4, PKN1, LDLRAD3, HK1, NR3C2, WDR1, SMAD6, SUPT16H, RPA1, DPP3, GDI2, MTNAP1, MAP2K5, ORC2, ACSL3, CNN2, ACOX1, FAM13B, YAF2, AHR, GCLC, YPEL2, PCCA, AFDN, ERC1, SYNE2, NEK11, RPN2, SMC1A, SUCLG2, ZNF800, TEX10, TMEM184B, EIF3C, STOX2, SRFBP1, PDE4B, AKR1E2, YAP1, COA1, METTL9, RBM5, PAPOLA, ARHGAP35, MRPL2, DYNC2I1, ARL13B, ZCCHC7, SEMA4B, TMEM245, RAB3D, DNM2, TRMT2B, PRCP, BIRC2, HERC1, POM121, MROH1, CERS6, DYNC1LI1, NDFIP2, SLC25A16, FARP2, ANXA4, CHPT1, RABGAP1L, MSH3, MYCBP2, BROX, AAGAB, DLG5, NFE2L2, RYK, RANBP9, BAZ2B, UBAC2, NAA15, SEC24B, SNX25, AFAP1, USP4, NIPSNAP3A, DNA2, GCC2, GON4L, PSD3, TIMMDC1, SIRAL2, RBL2, SEMA5A, UBE3D, GAREM1, GNB1, RELL1, BCAS1, GLIS3, TSGA10, PDS5A, UGCG, KDM5B, POGZ, PSMC3, ZFP57, VAPB, PPP2R5C, NMRAL1, IFT38, ANKAR, CFAP47, SPATA7, HDGFL3, TACR3, UBE2D2, KIAA1217, TMTC1, AVL9, GTF2H2, ATXN10, CATSPERE, MAML3, TENT4A, ZC3H7B, PDSS2, BMP1, RICTOR, SPPL3, LZIC, CRY2, SLC39A8, CD2AP, RASGRF2, MTRF1, PPP3CC, ZC3H14, DNAJA2, CCDC91, GPC3, AP1G1, RSRC1, NAA16, FCHO2, PTPRA, ATAD2, SMTN, SRCAP, NUP54, RNF38, DEF6, ADK, GPLD1, DNAJC16, PTBP3, ESYT2, WASHC2A, PHF7, CHD1, FAM120A, ABCC5, SUZ12, TUBGCP5, FBXO25, LARP4B, CNOT6L, AGK, HCLS1, SRPK1, HSPA4, CLIP1, CSDE1, SPG11, DPP10, NHSL1, PHACTR2, SMAD3, DCP2, CBFB, CDKL1, TERF2, ZBTB20, RGPD6, ATF6, PIGP, TENT2, RHBDD1, RNF19B, RAF1, ZZZ3, RHPN2, PAIP2, MOCOS, CBLC, ATXN7, KPNB1, AFF3, PCED1B, PLCL2, XRN1, SAMTOR, SMYD2, FKBP3, RMDN3, UBE2E3, ZNF121, CCDC88C, EZH2, ANKRD36C, FRYL, TMEM181, FBXL5, TRA2B, GOLGA4, ATP2B4, SFMBT1, SLC25A26, PUM2, CCNG1, GLIS2, TMPO, TNIK, TMED2, OLA1, SIPA1L2, PAN3, BTBD16, SLC37A3, GLE1, SMARCA2, ITGAL, AFTPH, GRAMD4, HEATR5B, EPHX2, TTC6, NAXD, APOOL, MORN2, NUCKS1, STN1, NUP88, ANKIB1, UBR5, KDM1B, FBXL3, KAT6A, STX6, ANO10, PRKAA1, CLNS1A, RANGAP1, MLLT10, APLF, TUSC3, ZMYND8, ZNF81, ARFGEF1, TMEM268, CUL2, BCLAF3, PDE7B, PSMD1, ADAM17, TNFRSF11A, GOLM2, NPEPPS, SMC4, DOCK7, FRA10AC1, TIPARP, EPCAM, COL24A1, ELF1, GTF3C2, ABCD3, ZC3H13, ZNF737, ESCO1, ZNF680, PIP5K1C, EYA3, OTUD7B, LYST, SEC63, B3GALNT2, AKAP7, TSPAN15, PIR, PTK2, ATAD2B, TOP1, ACADM, FANCI, MCTP2, DYNC2H1, SNX11, GART, TGFBR3, NUP43, VPS8, SMARCD1, L3MBTL4, NBAS, KCNN2, GATAD2A, CCNI, SLF1, FERMT1, SPIDR, AKAP13, NIPSNAP2, SSH2, NOPCHAP1, GIN1, PHF8, IBTK, SCAF8, NFIB, TNS4, USP53, GSDMB, XRN2, TOM1L1, GOLIM4, KIAA1191, JHY, CDH1, ERBIN, STX17, ZNF483, AKAP9, ATP23, SLC15A4, ACSM6, DHDDS, FLVCR1, MBOAT2, ATL2, TCF24, DIS3L2, STAM, EIF2A, TRAPPC9, ZNF701, CD96, ITGB3BP, GCLM, SBDS, HPS5, AASS, EVI5, UBR4, R3HDM1, PDIA3, RPL19, GRHL2, SLC14A1, CTCF, GGA3, BNC2, HPCAL1, ZFYVE1, MRRF, FRMD4A, PSEN1, SEC24A, NFKB1, CSE1L, LSM14A, UNC13B, ZNF516, ZNF577, FOXJ3, ACTR3C, RGPD8, CDYL, KCMF1, AMBRA1, MYO3B, G3BP1, ITGB6, ODF2L, DOCK5, MAPK1, SLC39A10, POLI, STX12, PADI3, CACTIN, GOLGA1, ADPGK, RAP1B, ANKRD46, SDK1, TBCD, PDE4D, ADGRA3, NBPF1, BRWD1, ZNF566, PPL, TNPO1, ARSL, LMTK2, MFSD8, MORC3, FMNL2, STK24, GTF2E1, LBR, CPNE3, ZNF880, KNTC1, PPP4R3B, HAUS6, SEPSECS, DIP2C, LIMK1, PRKRIP1, RNPEP, SELENOI, LEPROTL1, ZNF652, HYKK, ATP6V0A1, IKZF1, TCF12, KIDINS220, PKNOX1, MDM2, CNTRL, MFN1, CAMK2D, MID2, PUS7L, PABPC1, NCOR2, TRAPPC10, LIPH, COBLL1, TRIP12, ATE1, DOCK11, MESD, CREBRF, WDR41, ZMYM5, FHIP1A, MCCC2, NRDC, RNF214, FGGY, ATM, PPP2R3B, TPX2, TTC7A, EXOSC1, R3HCC1L, RANBP2, TRERF1, CLEC16A, POLD1, WDHD1, MBTD1, SYMPK, CEP85L, SWT1, ZFC3H1, SSBP2, RNF24, MYO19, USP48, RPRD2, CANX, UMPS, TTC8, RNF13, PTPN4, FAM185A, DDX10, DUSP16, TOR1AIP1, OTUD4, NNT, CTBP2, TEX2, CAMKMT, FAR2, TMC5, SMARCA5, DBP, CCSER2, AGBL3, N4BP1, TMBIM4, ZNF250, ZFX, TAB2, UQCC1, ANK3, EPB41L5, MNAT1, PGS1, KANSL1, USP8, SMN1, CEP162, UBE2R2, ATP5F1C, TTC13, IRAG2, PARP12, PTGES3, UBE4B, CEACAM16, IFT74, ADGRL2, DNAI4, EIF2S2, UNC13C, CEPT1, SOBP, SCFD1, RAVER2, CD44, SPCS2, KMT2A, RELCH, FOXK2, THOC2, G3BP2, NAE1, CPT1A, LIMCH1, LPP, ASH1L, PPP1R13L, TASP1, SCAPER, TRIO, FAM169A, RBM27, MYSM1, NAA35, PCGF6, GAS2L3, TBC1D22A, CTDP1, LNX2, FLNB, NRF1, PPP4R3A, BACE2, STAT2, CDK7, GLG1, PABPC1L, ATP9A, KIF5B, TMEM67, ARB2A, MIER1, TRIT1, TTC28, TMEM117, EDC3, CNOT1, ERI3, DLG1, CUL3, KLHL8, GPBP1, CCDC47, SLC33A1, TXNDC16, PREX2, RBM41, TIMD4, MDN1, ITM2B, DROSHA, BCAR3, TOGARAM1, ARFGEF3, ZNF44, TARBP1, KLHDC4, ZNF292, RPRD1A, TNFRSF10B, ZNF732, TRIM35, MED17, FBXL13, PGAP1, RANBP17, SLC9A2, ANKS1B, ADARB1, AP1M2, SUCO, BCL2L13, SPPL2A, DDX21, GALK2, NF1, LNPK, ZKSCAN1, ZNF277, HORMAD1, RBMS1, FUT8, CCSER1, OFD1, NMD3, SLC5A6, CFLAR, CRK, WIPI1, UBR3, PCMTD1, HGS, RHBDL2, MARK1, GSR, RAPGEF2, ZCCHC4, FER, XKR9, C2CD5, PMS1, RAB7A, COPG1, KANSL1L, PLOD2, MINDY3, MTCH2, PRPSAP1, CATSPERT, ZNF567, TMEM41B, HYCC1, ADAM10, SDCCAG8, ATOSA, TMEM135, PRIM1, SHOC2, SHKBP1, GSE1, HMGCS2, ZNF518A, CCDC9, ABCA13, ARPC1B, KLHDC10, ZBTB44, ZNF208, METTL6, EXOC6B, COG5, NT5C3A, USP42, B4GALT5, ARID1A, IPO9, IFT46, ZNF350, TANK, PXYLP1, COP1, CUL5, AFG2A, PIK3C3, PIK3CA, FBXL17, PLEKHA2, ASCC3, MPND, FXR1, CHIC1, PAK1IP1, MMP12, CLIP2, IARS1, SEC11A, NDUFB2, TTLL5, SKAP2, IFNAR1, CAMKK2, PDS5B, ANKRD11, CPQ, TRIM33, XYLT1, RERE, MAPKAPK5, PMS2, LACTB2, GRK3, ZDHHC20, FAT3, MKS1, SLC6A6, NCOA3, DENND4A, BZW2, EMB, NEDD4L, GOSR1, CRIM1, FOXN3, LRBA, HNRNPU, LYPLAL1, TET1, RBPMS, PKD2, PITRM1, FNDC3B, TRUB1, PLPBP, PRKDC, PPIA, ZNF823, DZIP3, ECPAS, CREB3L2, AATF, UBN2, STAG1, RALY, PARD3B, CHRNA5, ARID4A, RHEB, CASP8AP2, UBAP2, DNAAF9, AIFM2, CD53, AP5M1, ZNG1F, NCOA2, EPB41L4A, PTBP2, ZNF133, GSK3B, CECR2, SIPA1L3, MED13L, FIG4, UBE3C, LRCH1, NOX4, REPS1, SPAG1, ALMS1, CNTROB, ZSWIM5, STRBP, HECTD1, MAST4, PAPPA2, NCEH1, RGPD2, CCDC66, FIP1L1, PDE10A, UTP4, PRPSAP2, TEX9, MTUS1, CAPRIN1, TRAF5, HIF1A, YTHDF2, DIAPH1, CCT2, PCNX2, ALG8, CNOT10, SLC4A7, PPP6R3, NAPG, KAT6B, CAMLG, TDRD5, RNASEH2B, TMOD2, TIAM1, RARS2, AK9, PRUNE1, HMGCL, PKHD1, SCYL2, SMCHD1, STRN3, CFAP161, MTMR14, LYPLA1, NRXN3, XPO7, SLC35A3, LRRC37B, TOX3, FHIT, PLXNC1, BRD10, ODR4, SH3D19, ILF2, NUP107, SOAT1, ADAMTS6, ATP8B1, KDM4C, ZNF608, RAB11FIP2, DMXL1, NSD1, EML5, ACACA, SYNRG, EEF1AKMT1, CHEK2, SORL1, VRK1, PLPP1, ZNF462, SFXN4, CSNK1G3, SLC30A6, ATP11C, MCCC1, ARHGAP5, XPNPEP3, ELP3, FAM193B, CTPS2, USP9Y, VAMP3, IMMP2L, CEP72, VDAC2, POLB, TGS1, DGKD, THSD4, RNF19A, PPP2R3A, ST3GAL5, EGLN3, MOB1A, MARVELD2, CDC42, MRE11, NCOA4, GAS2, TARS2, DMKN, C6orf136, ERICH1, STX5, INTU, HMGCS1, CDKAL1, IGF2R, NEIL3, HERPUD2, ERMARD, CIRBP, POMT1, CRPPA, GINM1, SP3, NARS2, SNX13, QKI, MTDH, ASH2L, ATP6V1D, SMAD2, ALDH1A2, PPIL2, CLASP2, INPP4B, POLA1, AKT3, PPM1B, CBL, LIFR, GFM2, PICALM, ERCC6L2, LRP5, ZNF525, UGP2, NOLC1, DIPK2A, OGDH, EGLN1, NAB1, NOTCH2, VPS13D, RNF170, CKAP5, UBXN2A, TAOK1, MAML2, RHOF, METTL25, PLD1, ICE2, DNAJC5, SETBP1

Column: Table_4.XLSX-Significant_in_Urine-Gene
Caption: 15,223 instances in the data of Okholm et al. (21) (all instances listed in **Supplementary Table 4**)  Click here for additional data file
Genes (8): ABCC4, SPATA7, MCTP2, NEK1, CEP128, ARHGEF12, NEIL3, ZBTB44

Column: Table_4.XLSX-Bladder_Urine-Gene
Caption: 15,223 instances in the data of Okholm et al. (21) (all instances listed in **Supplementary Table 4**)  Click here for additional data file
Genes (400): KMT2C, CSE1L, EPB41L5, SMCHD1, STXBP3, APLP2, TEX9, CDK13, ZMYM4, CUL5, CRPPA, CAMKK2, BTBD10, RALBP1, ACADM, KTN1, SH3GLB1, PPP2R5C, PEX13, ADAM17, C1orf116, DGKE, ZC3H7A, ALG8, GNB1, RSF1, ZC3H13, MNAT1, AFF3, EMILIN2, FAM193A, SLC15A4, TRIM33, ZFX, SEC24B, SLX4IP, RPAP2, CBFB, SH3RF1, VPS13C, BACH1, CCDC126, MLH3, URI1, TBC1D12, ZSWIM5, HDGFL3, AKT3, COX5A, MYCBP2, BCAR3, POF1B, RGL3, SBDS, ELK4, SIPA1L3, SMARCC1, CEP192, VMP1, TXLNG, TMPRSS2, CTBP1, IDE, YTHDF1, VAPB, MYOF, ARCN1, FGD4, ZNF680, DNTTIP2, ANKS1B, SCCPDH, RNF111, SMAD2, SOAT1, NCOR2, SNX25, EDC3, AEBP2, APPL1, UQCRC2, KCTD3, UNC13B, ZNF208, RTN4, BACE2, CHD2, CSDE1, UBE3A, BRWD1, TBCD, PIK3R3, XRN2, ARHGAP10, TYW1B, SLMAP, PTPN4, SOX13, EXOC6B, PIP5K1C, FARSA, HIF1A, PPP1R21, PRKAR1B, FGD6, ATP9A, TJP1, IFNGR2, FLNB, NCEH1, TBCEL, CEP350, CNOT2, RPS6KA6, OPHN1, CCT2, PKN2, EIF3B, PALS1, ANKRD13C, NR1H4, RERE, RCAN3, SMO, KLHDC1, USP13, STXBP4, LRCH1, DYNC2I1, TRAPPC8, GOLGA4, TXNDC16, FNDC3A, SETBP1, SCYL2, ATRX, GSPT1, MTR, SAFB, NAA25, CAPZA1, NEK1, HMGCL, CORO1C, GRHL1, ELMOD3, RPRD1A, GTF2I, FKBP8, SPPL2A, SEPSECS, KIDINS220, RILPL1, FNDC3B, SLTM, DHTKD1, ATP7A, INTU, CCDC47, CBL, VAPA, HPCAL1, HP1BP3, PDE8A, PPP4R1, B4GALT5, MAML2, ITCH, PRKACB, USP48, ZC3HC1, TTC6, FOXK2, NECTIN3, EEA1, RBM33, IQGAP1, SPPL3, NRDC, ZFY, ZC3H14, TRAPPC6B, FOXP1, POM121, MED13, MCTP2, ZCRB1, SDCCAG8, COG3, TBC1D1, BCLAF3, FBXW7, LUZP2, SPATA7, ZBTB46, FAF1, PHLDB2, KIF16B, SANBR, ATXN7, CDR2, PLCE1, MCCC1, AFF2, PRIMPOL, GPBP1L1, PDS5A, SPATA6, RNF149, LRBA, PPP4R3A, LMBR1L, DENND1B, NOP14, DNAJB12, CDC14A, INO80, FBXL3, BTBD7, PNN, VRK1, DOP1B, MYO9B, RFC1, USP7, NEIL3, BAZ1A, NAALADL2, ANKRD11, SETD3, PAFAH1B2, TM9SF3, ARHGAP5, NUDC, SCMH1, SLF2, ARHGEF12, ZNF532, TTLL7, TASOR, BICD1, TMC5, KDM4B, MYSM1, UBA2, FXR1, VPS36, CBFA2T2, PTPRM, TCEA3, RNF168, CTCF, PSMA7, ABHD2, ZNF236, DYNC1H1, BBX, MGA, KLHDC10, CEPT1, MKLN1, RMDN3, ZBTB11, HTT, CCZ1B, DDX3Y, CIRBP, INTS2, RPS6KC1, TMCC1, ZBTB44, BBS9, FAT1, TMED2, TTC39C, SOS2, HUWE1, LPAR3, ZCCHC2, RALGAPA1, ZNF577, BRWD3, CCNT2, REV1, BANP, TPST1, INTS6L, DNM2, IFNAR1, SAFB2, RNF10, LMBR1, NEK11, MIPOL1, MTCL1, PHF8, ABCC4, EIF4G3, SYNE2, SMG1, TMEM87A, DNAJC3, NIPSNAP2, FANCL, VPS35L, ZFAND6, LARP1B, SFMBT2, EPCAM, RAB3D, USP25, USP3, TMTC2, POC1B, DCAF6, UBXN4, RELL1, LCOR, ENGASE, UBAC2, DYNC2H1, ETFA, NIPAL3, MBOAT2, EPS15, PAPOLA, SNX13, ARFGEF2, WDR7, HYCC1, EVI5, UBE4B, KDM5B, EYA3, PCNX2, SKIL, PHC3, UBE2K, ADAM10, PIK3C3, PTPRA, LZIC, RLF, PUM1, ERC1, MORC3, CAMSAP2, KLHL24, KDM8, ZBTB1, TOM1L1, TNPO3, HNRNPM, MKRN2, SLC25A26, FBXW4, ATP2C1, ARID1A, CPSF6, MGAT5, SETD2, DHDDS, WDR33, BUD23, TSGA10, PCCA, GPATCH1, ATXN2, FGGY, PPP1R12A, RNASEH2B, SEC11A, KIF3B, MAGI1, TUT4, MITD1, GSE1, CNOT11, BAZ1B, SUCLG2, XPO1, NUP205, DNAH14, USP9Y, NEMF, TAX1BP1, TSN, CDK17, HIBADH, EML5, MALT1, USP34, CEP128, PRDM5, SPICE1, COPG1, RAP1B, PIK3CA, SCAF11, TRPM7

Column: Table_3.XLSX-ERBB2-Gene
Caption: circRNA expression levels show only poor correlation to the expression of the parental gene (**Supplementary Table 3**)  Click here for additional data file
Genes (25): RAF1, PRKCA, CRKL, MAP2K4, PIK3R1, ABL2, CBL, SOS1, GSK3B, PIK3CA, SOS2, MAPK1, MAPK9, BRAF, PTK2, CRK, MAPK10, AKT3, RPS6KB1, MAPK8, PIK3R3, CBLC, CAMK2D, ERBB2, PAK2

Column: Table_3.XLSX-PI3K-AKT-Gene
Caption: circRNA expression levels show only poor correlation to the expression of the parental gene (**Supplementary Table 3**)  Click here for additional data file
Genes (20): PPP2R1B, GSK3B, MAPK9, VAV3, RIT1, MAPK1, PIKFYVE, PIK3R3, RIPK1, ATF1, TIAM1, ACACA, ACTR3, MAPKAP1, STAT2, PDK1, MAPK8, RAF1, SMAD2, MAPK10

Column: Table_3.XLSX-MAPK-Gene
Caption: circRNA expression levels show only poor correlation to the expression of the parental gene (**Supplementary Table 3**)  Click here for additional data file
Genes (48): MAP3K1, CRKL, DUSP16, RELB, CDC42, DUSP4, NFKB1, MAPKAPK5, RAPGEF2, SOS2, MAP4K3, MAPK10, RAP1B, MAP3K2, MAP3K5, NLK, SOS1, FLNB, MAP2K5, MAPK9, NF1, TAB2, FGFR2, TGFBR2, CRK, MAP2K4, RPS6KA5, PPP3CC, MAPK8, MAPK1, PRKCA, AKT3, PRKACB, RASGRF2, ELK4, MAP3K4, PTPRR, MECOM, RPS6KA6, RASA2, IKBKB, PAK2, STK3, PPM1B, PLA2G4A, TAOK1, RAF1, BRAF

Column: Table_3.XLSX-DNA-repair-Gene
Caption: circRNA expression levels show only poor correlation to the expression of the parental gene (**Supplementary Table 3**)  Click here for additional data file
Genes (60): ACTL6A, COPS4, RAD23B, ATM, TOPBP1, UIMC1, SPIDR, KDM4B, POLH, EP300, NPLOC4, POLQ, CHEK2, FAN1, POLD1, USP10, RAD17, MAPK8, RFC1, TCEA1, CDK7, NEIL3, RBBP8, FANCC, FANCB, UMAD1, BAZ1B, TERF2, PRKDC, POLR2A, POLE2, EYA3, FANCI, ASCC3, MSH3, GTF2H2, BARD1, USP7, UBC, POLI, DNA2, BRIP1, RNF168, CHD1L, POLB, FTO, TRIM25, ATR, PIAS1, H2AZ2, RPA1, FANCL, SMARCA5, REV3L, ACTR8, INO80, RAD18, REV1, MNAT1, RNF111

Column: Table_3.XLSX-Chromatin_remodeling-Gene
Caption: circRNA expression levels show only poor correlation to the expression of the parental gene (**Supplementary Table 3**)  Click here for additional data file
Genes (44): INO80, SMARCA5, CHD1L, SMARCA2, ANP32E, ATRX, SMARCD1, CHD7, SRCAP, MYSM1, TADA2A, KDM4B, HNRNPC, CENPI, ZBTB1, TOP1, SCMH1, KDM4C, RBBP4, KDM5B, KDM6A, ACTR8, ACTR6, BAZ1A, ITGB3BP, NASP, EZH1, ARID1A, RERE, ACTL6A, BAZ1B, RSF1, RB1, ARID1B, SMCHD1, SMARCC1, MBD2, SATB2, PABPC1L, BAZ2B, PSME4, CECR2, CHD1, BPTF

Column: Table_3.XLSX-Wnt_signaling-Gene
Caption: circRNA expression levels show only poor correlation to the expression of the parental gene (**Supplementary Table 3**)  Click here for additional data file
Genes (26): EP300, PPP3CC, MAPK9, PPP2R5A, PPP2R5C, CTBP2, MAPK10, AXIN1, ROCK1, CTBP1, TBL1XR1, CSNK2A1, PRKCA, CAMK2D, MAPK8, LRP6, SMAD3, SMAD2, NFAT5, LRP5, PSEN1, PRKACB, GSK3B, CREBBP, PPP2R1B, NLK

Column: Table_3.XLSX-EGFR_pathway-Gene
Caption: circRNA expression levels show only poor correlation to the expression of the parental gene (**Supplementary Table 3**)  Click here for additional data file
Genes (5): CBL, UBC, SOS1, PIK3CA, PIK3R1
